Source: Rummagene, which extracts columns of genes from supplementary tables. Genes are given as human symbols even where the study used another organism, and not in the table's order.

Genes (5): IFNA1 IL6 IL10 TNF BDNF
Column: 40345_2014_Article_29.nxml--Unnamed_0
Caption: As indicated in Table **2**  Interaction between genotype and high-risk status and genotype and clinical stageBDNFTNFIFNIL-6IL-10

Paper: PMC4447739
